Paper: PMC6190678
Gene lists read by software from the paper's tables and supplementary files (Rummagene). Names were converted to human gene symbols, whatever the organism studied; row order is not kept.

Column: v1.xml-Table_1-HGNC_Gene_Symbol
Genes (22): ABCC9, AKAP9, ATF6, COX15, GAA, JPH2, KLF10, KLHL24, LBR, MYO1A, NHP2, PDZD7, PMS1, RPS24, SERPINB8, SMAD4, TCAP, TMPO, TPM1, USH1C, WRAP53, XRCC4

Column: v1.xml-Table_2-HGNC_Gene_Symbol
Genes (8): AQP5, ARL2BP, CTCF, ELAC2, KLHL40, LRPAP1, PIK3R1, RAB28
